Paper: PMC9296550
Source: Rummagene, which extracts columns of genes from supplementary tables. Genes are given as human symbols even where the study used another organism, and not in the table's order.

Column: 41698_2022_298_MOESM3_ESM.xlsx-Pathways-Positive_genes; 41698_2022_298_MOESM3_ESM.xlsx-Pathways-Unnamed_1
Caption: Besides a role in DDR, Mre**1**  Supplementary Data 1
Genes (13): CYP4A11, CYP4F8, GGT5, GPX3, GSTA1, GSTA2, GSTA5, MGST1, PLA2G2A, PTGDS, PTGES, UGT2B4, UPP1
